Paper: PMC9322659
Source: Rummagene, which extracts columns of genes from supplementary tables. Genes are given as human symbols even where the study used another organism, and not in the table's order.

Column: Table2.XLSX-Sheet1-Gene
Caption: Click here for additional data file
Genes (18): ACADVL ACAT2 ACLY ACOT1 ACSL3 AKR1D1 CYP2R1 CYP46A1 CYP8B1 DHCR7 EBP FASN HSD17B12 IDI1 LIPE MDH1 SIRT1 SREBF1
